Paper: PMC6916361
Gene lists read by software from the paper's tables and supplementary files (Rummagene). Names were converted to human gene symbols, whatever the organism studied; row order is not kept.

Column: JCP-235-2037-s005.xls-diff_surv-GeneSymbol
Caption: Supporting information  Click here for additional data file
Genes (124): ABCA8, ABHD3, ACVR1C, ADAM12, ADAMTS12, ADH1B, ANLN, AOC1, ARHGAP44, ATP8A1, B3GNT5, BGN, C2CD4A, CASP5, CD36, CDA, CDC42SE2, CDKN2B, CHRDL1, CKB, CLDN8, CNNM2, COL10A1, COL11A1, COL12A1, COL1A1, COL1A2, COL4A1, COL5A1, COL5A2, COL8A1, CPT1A, CTHRC1, CXCL13, CXCL3, CXCL5, DHRS9, DPEP1, DPT, DSC2, EDN3, EDNRA, EMP1, EPHX4, F2RL1, FAP, FDCSP, FKBP1B, GCNT2, GNA11, HHLA2, HIGD1A, HILPDA, HOMER1, HS6ST2, HSD3B2, INHBA, KLF4, KLK10, LOXL2, LRP8, LRRC19, MAMDC2, MCOLN2, MEP1B, MFAP2, MFAP5, MIER3, MKI67, MMP28, MXI1, NEBL, NFE2L3, NPY1R, NXPE1, PAG1, PGCKA1, PHLDA1, PHLPP2, PLAU, PPARGC1A, PSAT1, PTPRR, RASSF6, RETREG1, RFC3, RNF125, RRM2, SACK1D, SCARA5, SCNN1B, SELENOP, SFRP4, SGK1, SGPP2, SIAE, SPARC, SPIB, SPON1, SST, ST6GALNAC6, STMN2, STYK1, SULF1, SULT1A1, SYNPO2, TEAD4, TEX11, TGFBI, THBS2, TIMP1, TLCD4, TLR3, TMEM171, TP53INP2, TPX2, TRIM29, TRIP13, TRPM6, UGDH, VCAN, VSIG2, VSNL1, ZC3H12C
